Gene lists read by software from the paper's tables and supplementary files (Rummagene). Names were converted to human gene symbols, whatever the organism studied; row order is not kept.

Genes (7): ATP1A2 ATXN3 CACNA1A ITPR1 NOP56 RFC1 SPTLC1
Column: main.nxml--Other_pathogenic_gene
Caption: additional pathogenic variant was in the following ataxia genes ITPR1, NOP56, ATP1A2, and CACNA1A (**Table 1**)  Cases with FGF14 GAA≥300 (top) or GAA250-299 (bottom) and another pathogenic variantITPR1NOP56ATP1A2CACNA1AATXN3SPTLC1RFC1

Paper: PMC10784672
